Paper: PMC5293807
Source: Rummagene, which extracts columns of genes from supplementary tables. Genes are given as human symbols even where the study used another organism, and not in the table's order.

Column: Table_5.XLS-AD_related_gene_in_network-AD_related_genes_in_ceRNA_network
Caption: Click here for additional data file
Genes (112): ACHE, ACTB, ACTN4, AGT, ANP32A, APLP2, ARHGAP21, ATP5PB, BCL2, BCL2L2, BDNF, BTRC, CACNG2, CAPN2, CASP6, CCAR1, CDH2, CELF2, CHP1, COX6C, COX8A, CREB1, CREBBP, CS, CSNK1A1, CTBP2, CTNNB1, CTSD, CXCL1, DNAJC13, E2F1, EDAR, EP300, ERBB3, FAM107B, FGFR3, FLNB, FN1, GABPA, GADD45A, GHITM, GNAQ, GRB2, GRIA1, GRIA3, GRN, GSTM3, HECTD2, HMOX2, HSPA4, HSPD1, INSR, ITIH4, ITPKB, ITPR2, JAKMIP3, KLF6, LAMP1, LRP1, MAP2, MAP2K1, MAP3K8, MAPK1, MEF2A, MKI67, MMS19, NDRG2, NDUFB2, NR4A2, PCGF5, PDCD4, PHYH, PIK3R1, POR, PPP3R1, PREP, PSAP, PSEN2, PTPA, PTPN1, PTPRA, PTPRC, RALGPS2, RETREG1, RHOBTB1, RTKN, SDHA, SEMA4G, SEPHS1, SIRT1, SLC6A1, SLF2, SLK, SMAD4, SNX3, SP1, SPOCK2, STAM, SVIL, TAOK1, TARDBP, TBX1, TMED9, TNKS2, UCP2, UHMK1, UPF2, VDAC2, VLDLR, VPS26C, WAPL, ZMIZ1

Column: Table_5.XLS-AD_related_gene_pool-AD_Gene_Symbol
Caption: Click here for additional data file
Genes (1650): A1CF, A2M, AATF, ABAT, ABCA1, ABCA2, ABCA7, ABCB1, ABCC2, ABI1, ABL1, ABLIM1, ACADSB, ACAN, ACAT1, ACBD5, ACE, ACHE, ACO1, ACSL5, ACSM6, ACTA1, ACTA2, ACTB, ACTC1, ACTG1, ACTG2, ACTN4, ADAM10, ADAM12, ADAM15, ADAM17, ADAM8, ADAMTS14, ADAMTS2, ADAMTS4, ADAMTSL1, ADAP1, ADARB2, ADCYAP1, ADCYAP1R1, ADD3, ADGRA1, ADH1C, ADK, ADORA1, ADORA2A, ADPRH, ADRA2A, ADRB2, AFAP1L2, AGER, AGRN, AGT, AGTR2, AHSG, AIFM1, AKR1A1, AKR1B1, AKR1C1, AKR1C4, AKR1E2, AKT1, ALB, ALDH18A1, ALDH2, ALDH3A1, ALDH3B1, ALDH9A1, ALOX5, ALOX5AP, AMBP, ANK3, ANKRD2, ANKRD22, ANKRD30A, ANP32A, ANXA11, ANXA6, ANXA7, AOC3, AP3M1, APAF1, APBA1, APBA2, APBA3, APBB1, APBB1IP, APBB2, APBB3, APCS, APEX1, APH1A, APH1B, APLP1, APLP2, APOA1, APOA4, APOB, APOC1, APOC2, APOC3, APOD, APOE, APOL1, APOL2, APOL4, APP, APPL1, AQP1, AQP4, ARHGAP12, ARHGAP19, ARHGAP21, ARHGAP22, ARHGAP45, ARL3, ARL5B, ARMC3, ARMH3, ARSA, ARVCF, AS3MT, ASAH2, ASAH2B, ASCC1, ASPM, ASS1, ASTN2, ATAD1, ATE1, ATF2, ATF6, ATG5, ATN1, ATP2A1, ATP2A2, ATP2A3, ATP5F1A, ATP5F1B, ATP5F1C, ATP5F1D, ATP5F1E, ATP5MC1, ATP5MC2, ATP5MC3, ATP5PB, ATP5PD, ATP5PF, ATP5PO, ATP7A, ATP8B4, ATRNL1, ATXN7L1, AVP, AVPI1, AZU1, BACE1, BACE2, BAD, BAG3, BAX, BCHE, BCL2, BCL2L2, BDNF, BECN1, BEND7, BICC1, BID, BIN1, BIRC3, BLID, BLMH, BLNK, BLOC1S3, BLVRA, BLVRB, BLZF1, BMPR1A, BOK, BPTF, BRCA1, BSG, BTAF1, BTBD16, BTRC, C1D, C1R, C1S, C20orf203, C3, C4BPA, C5AR1, C9orf72, CA1, CA4, CABCOCO1, CACNA1C, CACNA1D, CACNA1F, CACNA1S, CACNB2, CACNG2, CACNG5, CALB1, CALB2, CALHM1, CALHM2, CALHM3, CALM1, CALM2, CALM3, CALML3, CALML5, CALML6, CALR, CALY, CAMK1D, CAMK2A, CAMK2G, CAPN1, CAPN2, CAPN9, CAPNS1, CARD16, CASP1, CASP12, CASP2, CASP3, CASP4, CASP6, CASP7, CASP8, CASP9, CASR, CAST, CAT, CAV1, CAV2, CAV3, CBR1, CBS, CC2D2B, CCAR1, CCDC6, CCDC7, CCK, CCKAR, CCL2, CCL3, CCN2, CCNA2, CCNB1, CCNI, CCNY, CCR1, CCR3, CCS, CCSER2, CD200, CD40, CD44, CD59, CD80, CDC123, CDC7, CDH2, CDH23, CDHR1, CDK1, CDK11B, CDK4, CDK5, CDK5R1, CDK5R2, CDK5RAP2, CDK7, CDKL1, CDKN2A, CDKN3, CDON, CELF2, CEP55, CES1, CETP, CFAP410, CFAP43, CFAP46, CFAP70, CFH, CFI, CFLAR, CH25H, CHAT, CHERP, CHGA, CHGB, CHI3L1, CHIT1, CHKA, CHKB, CHMP2B, CHN2, CHORDC1, CHP1, CHP2, CHRDL1, CHRFAM7A, CHRM1, CHRM2, CHRM4, CHRM5, CHRNA3, CHRNA4, CHRNA7, CHRNB2, CHST15, CHST3, CHUK, CIB1, CISD1, CIT, CKB, CLINT1, CLOCK, CLRN3, CLSTN1, CLSTN3, CLU, CNNM1, CNNM2, CNP, CNR1, CNR2, CNTF, CNTN5, CNTNAP2, COG2, COL13A1, COL17A1, COL25A1, COLEC12, COMT, COMTD1, COX4I1, COX4I2, COX5A, COX5B, COX6A1, COX6A2, COX6B1, COX6B2, COX6C, COX7A1, COX7A2, COX7A2L, COX7B, COX7B2, COX7C, COX8A, COX8C, COXFA4, COXFA4L2, CP, CPA6, CPAP, CPEB3, CPLX2, CPN1, CPQ, CPXM2, CR1, CRABP1, CRAT, CREB1, CREBBP, CREM, CRH, CRHBP, CRHR1, CROT, CRP, CRTAC1, CRYAB, CS, CSF3R, CSGALNACT2, CSN1S1, CSNK1A1, CSNK1A1L, CSNK1D, CSNK2A1, CST3, CSTA, CSTB, CSTF2T, CTBP2, CTCF, CTNNA3, CTNNB1, CTNND2, CTRL, CTSB, CTSD, CTSE, CTSG, CTSH, CTSL, CUBN, CUEDC2, CUL2, CWF19L1, CX3CR1, CXCL1, CXCL12, CXCR2, CXCR3, CYB5A, CYC1, CYCS, CYP17A1, CYP19A1, CYP1A1, CYP1A2, CYP26C1, CYP2C18, CYP2C8, CYP2C9, CYP2D6, CYP2E1, CYP46A1, CYRIA, DAB1, DAO, DAOA, DBH, DBN1, DCLRE1A, DCN, DCTN5, DCXR, DDC, DDX21, DECR1, DEPP1, DGCR6, DHCR24, DHRS2, DHTKD1, DIABLO, DISC1, DKK1, DKK2, DKK3, DKK4, DLD, DLG1, DLG3, DLG4, DLG5, DLST, DMBT1, DNAH8, DNAJC1, DNAJC12, DNAJC13, DNAJC14, DNASE1, DNM1, DNM1L, DNM2, DNM3, DNMBP, DNTT, DOCK1, DOCK3, DPCD, DPYSL2, DRD1, DRD2, DRD3, DRD4, DRD5, DSCAM, DSCAML1, DSTN, DTNBP1, DUSP19, DUSP5, DYDC1, DYDC2, DYRK1A, DYSF, E2F1, ECD, ECE1, ECE2, EDAR, EDN1, EDN3, EEF1A2, EEF1AKMT2, EEF2, EFS, EGFR, EGR1, EIF2AK2, EIF2AK3, EIF2S1, EIF3A, EIF4E, EIF4EBP2, ELANE, ENO1, ENPP2, ENTPD1, ENTPD5, EP300, EPC1, EPOR, ERBB2, ERBB3, ERBB4, ERN1, ERVW-1, ESR1, ESR2, EXOC3L2, EXOC6, F10, F13A1, F2, F2RL2, FAAH, FABP12, FABP3, FADD, FAM107B, FAM13C, FAM168B, FAM204A, FAM241B, FANCD2, FAS, FASN, FBH1, FBP2, FEZ1, FGF1, FGFR1, FGFR2, FGFR3, FGFR4, FKBP1A, FKBP5, FLNB, FLOT1, FLOT2, FN1, FOLH1, FPR2, FRA10AC1, FRAT1, FRMD4A, FRMD6, FRMPD2, FUOM, FURIN, FYN, FZD3, G6PD, GAB2, GABBR1, GABPA, GABRB1, GABRB2, GAD1, GAD2, GADD45A, GAL, GALR1, GALR2, GALR3, GAP43, GAPDH, GAPDHS, GART, GAS7, GATA1, GATD3, GBA1, GBF1, GCG, GDF10, GDF2, GDI2, GDNF, GET1, GFAP, GFRA1, GHITM, GHRH, GJA1, GLO1, GLP1R, GLRX, GLRX3, GLS, GLS2, GLUD1, GLUD2, GLUL, GNAI1, GNAL, GNAQ, GNB3, GNRH1, GOLM1, GOT1, GPAM, GPC1, GPHN, GPI, GPR158, GPR3, GPR78, GPRASP3, GPRIN1, GRB2, GRIA1, GRIA2, GRIA3, GRIA4, GRIK1, GRIK3, GRIK5, GRIN1, GRIN2A, GRIN2B, GRIN2C, GRIN2D, GRIN3B, GRK2, GRK5, GRM1, GRM2, GRM3, GRN, GRP, GSAP, GSK3A, GSK3B, GSN, GSR, GSS, GSTM1, GSTM3, GSTO1, GSTO2, GSTP1, GSTT1, GTPBP4, H4C16, HABP2, HACD1, HCRT, HDAC9, HDC, HECTD2, HELLS, HERC4, HERPUD1, HFE, HGFAC, HHEX, HIF1AN, HINT1, HK1, HKDC1, HLA-A, HLA-DRB1, HLA-DRB5, HM13, HMBS, HMGCR, HMOX1, HMOX2, HNMT, HNRNPA1, HNRNPF, HNRNPH3, HPCAL1, HPRT1, HPS1, HPS6, HPSE2, HPX, HRAS, HRH1, HRH2, HRH3, HSD17B10, HSF1, HSP90AA1, HSPA14, HSPA1A, HSPA4, HSPA5, HSPA8, HSPB1, HSPB2, HSPB6, HSPB8, HSPD1, HSPG2, HTR1A, HTR1B, HTR1D, HTR1E, HTR1F, HTR2A, HTR2B, HTR2C, HTR3A, HTR3B, HTR3C, HTR3D, HTR3E, HTR4, HTR6, HTR7, HTRA1, HTT, IAPP, ICAM2, ICAM5, ICMT, IDE, IDI2, IFIT1, IFIT2, IFIT3, IFIT5, IFNG, IGF1, IGF1R, IL10, IL11, IL12A, IL15RA, IL18, IL1A, IL1B, IL1R1, IL1R2, IL1RAPL2, IL1RN, IL2, IL2RA, IL2RB, IL3, IL4, IL4R, IL6, IL6R, IL6ST, IMPA1, IMPA2, INA, INPP5F, INS, INSR, INTS4, IRAK1, IRAK2, IREB2, ISG15, ITGA8, ITGAL, ITGB1, ITGB2, ITIH2, ITIH4, ITIH5, ITM2A, ITM2B, ITPKB, ITPR1, ITPR2, ITPR3, ITPRIP, JAKMIP3, JCAD, JMJD1C, JPH4, JUN, KALRN, KAT6B, KAZALD1, KCNA2, KCNIP2, KCNIP3, KCNK18, KCNMA1, KCNN1, KCNN3, KIAA1191, KIF11, KIF16B, KIF20B, KIF2C, KIF4A, KIF5B, KIFBP, KIN, KLF6, KLK1, KLK11, KLK6, KLK8, KNDC1, KNG1, KPNA1, KPNA2, KRT1, KYAT1, LAMA1, LAMC1, LAMP1, LBR, LCN2, LCP1, LDB1, LDB3, LDLR, LDOC1, LEP, LEPR, LGI1, LGMN, LHPP, LIF, LIFR, LIPA, LIPF, LMOD3, LOX, LOXL4, LPA, LPL, LRIT1, LRMDA, LRP1, LRP2, LRP8, LRPAP1, LRRC20, LRRK2, LRRTM3, LTA, LTF, LUZP2, LZTS2, M6PR, MACROH2A2, MAG, MAGI1, MAOA, MAOB, MAP1B, MAP2, MAP2K1, MAP2K6, MAP3K5, MAP3K8, MAP4, MAPK1, MAPK10, MAPK12, MAPK13, MAPK14, MAPK3, MAPK8, MAPK8IP1, MAPKAPK2, MAPT, MARCKS, MARK1, MARK4, MASTL, MAT1A, MAZ, MBL2, MC1R, MCM10, MCM2, MCMBP, MCPH1, MDH1, MED12, MEF2A, MEGF10, MELTF, MEOX2, MFGE8, MGMT, MICU1, MIF, MINPP1, MKI67, MLC1, MLST8, MME, MMP12, MMS19, MOBP, MOG, MPO, MPP2, MPP7, MPZ, MPZL1, MRC1, MRPL43, MRPS16, MSBP2, MSI1, MSR1, MSRA, MSRB2, MSS51, MT-ATP6, MT-ATP8, MT-CO1, MT-CO2, MT-CO3, MT-CYB, MT-ND1, MT-ND2, MT2A, MT3, MTHFD1L, MTHFR, MTNR1A, MTOR, MTPAP, MTR, MTRR, MX1, MXI1, MYC, MYLK, MYO3A, MYOCD, MYOF, MYPN, NACA, NAE1, NAIP, NANOS1, NAT2, NBPF1, NBPF10, NBPF12, NBPF14, NBPF15, NBPF20, NBPF3, NBPF4, NBPF6, NBPF8, NBPF9, NCAM1, NCAPD2, NCF2, NCKAP1, NCOA4, NCSTN, NDRG2, NDST2, NDUFA1, NDUFA10, NDUFA11, NDUFA12, NDUFA13, NDUFA2, NDUFA3, NDUFA5, NDUFA6, NDUFA7, NDUFA8, NDUFA9, NDUFAB1, NDUFB1, NDUFB10, NDUFB11, NDUFB2, NDUFB3, NDUFB4, NDUFB5, NDUFB6, NDUFB7, NDUFB8, NDUFB9, NDUFC1, NDUFC2, NDUFC2-KCTD14, NDUFS1, NDUFS2, NDUFS3, NDUFS4, NDUFS5, NDUFS6, NDUFS7, NDUFS8, NDUFV1, NDUFV2, NDUFV3, NEBL, NECTIN2, NEDD8, NEDD9, NEFH, NEFL, NEFM, NET1, NEURL1, NEUROG2, NFKB1, NFKB2, NFKBIA, NGF, NGFR, NHLRC2, NID1, NISCH, NKX2-3, NLRP1, NLRP5, NLRP8, NOC3L, NODAL, NOLC1, NOS1, NOS2, NOS3, NOTCH1, NOTCH2, NOTCH3, NOTCH4, NPAS3, NPC1, NPEPPS, NPFFR1, NPS, NPY, NPY1R, NPY4R, NQO1, NQO2, NR1H2, NR3C2, NR4A1, NR4A2, NRAP, NRG1, NRG3, NRGN, NRIP1, NRP1, NRXN1, NRXN3, NT5C2, NTF3, NTF4, NTM, NTRK1, NTRK2, NTRK3, NTS, NUCLEOLIN, NUDT13, NUDT6, NUMB, NUTF2, ODAD2, OGDH, OGDHL, OGG1, OGT, OLAH, OLIG2, OLR1, OPCML, OPN4, OPRD1, OPRK1, OPRL1, OPRM1, OPTN, OSM, OXA1L, OXT, P2RX7, P4HA1, P4HB, PACSIN3, PADI2, PAFAH1B1, PAK1, PAK3, PANK1, PAPSS2, PARD3, PARK7, PAWR, PAX2, PAX6, PAXIP1, PBLD, PCBD1, PCDH11X, PCDH15, PCGF5, PCNA, PCNX1, PCSK1, PCSK1N, PCSK2, PDCD4, PDE4A, PDE4B, PDE4D, PDE6C, PDGFRA, PDGFRB, PDIA2, PDLIM1, PDP1, PDYN, PDZD8, PEA15, PEBP1, PEMT, PFKFB3, PFKP, PGBD3, PHF1, PHKG1, PHYH, PHYHIPL, PI4K2A, PICALM, PICK1, PIEZO1, PIGP, PIK3AP1, PIK3C3, PIK3R1, PIN1, PINK1, PIP4K2A, PIP5KL1, PITRM1, PKD2L1, PKN1, PLA2G2A, PLA2G4A, PLA2G6, PLAT, PLAU, PLAUR, PLCB1, PLCB2, PLCB3, PLCB4, PLCE1, PLCG1, PLD1, PLD2, PLD3, PLK1, PLP1, PLTP, PLXDC2, PLXNA4, PNLIP, PNLIPRP1, PNLIPRP2, PNMT, PNOC, POLG, POLL, POLN, POLR2L, POMGNT2, PON1, PON2, PON3, POR, POU3F1, PPARA, PPARD, PPARG, PPARGC1A, PPBP, PPIF, PPIG, PPP1R1B, PPP1R3C, PPP1R9B, PPP2R2B, PPP3CA, PPP3CB, PPP3CC, PPP3R1, PPP3R2, PPP5C, PPRC1, PRDX3, PRDX5, PREP, PRF1, PRKACA, PRKCA, PRKCB, PRKCD, PRKCE, PRKCG, PRKCH, PRKCI, PRKCQ, PRKCZ, PRKD1, PRKD3, PRKG1, PRKN, PRL, PRND, PRNP, PRODH, PRODH2, PRPF18, PRRT2, PRSS1, PSAP, PSAT1, PSD, PSEN1, PSEN2, PSENEN, PSMC1, PSMC2, PSMG1, PTEN, PTGDS, PTGER3, PTGS1, PTGS2, PTN, PTPA, PTPN1, PTPN13, PTPRA, PTPRC, PTPRE, PTPRU, PTS, PVALB, PXN, PYROXD2, PYY, PZP, QKI, QPCT, R3HCC1L, RAB3A, RAB4A, RAB5A, RAB7A, RABEP1, RABGAP1L, RAC1, RACK1, RAF1, RALGPS2, RAPGEF3, RARA, RASSF4, RBL2, RBM17, RBP4, RCAN1, RCAN2, RCAN3, RECK, REEP3, REG1A, RELN, REN, RET, RETREG1, RGR, RGS10, RGS4, RHOA, RHOBTB1, RHOD, RIPPLY3, RNF146, RNF182, RNF6, RNLS, ROCK1, RPP30, RPP38, RPS27A, RPS3A, RPS6KA3, RPS6KB1, RRP12, RSRC1, RSU1, RTKN, RTKN2, RTN4, RTN4R, RUFY2, RUNX1, RYR1, RYR3, S100A12, S100A9, S100B, S100G, SAA4, SAMD8, SAR1A, SCD, SCG2, SCG5, SCO1, SCT, SDHA, SDHB, SDHC, SDHD, SDIM1, SEC23IP, SEC31B, SEC61A2, SELL, SELP, SELPLG, SEMA3A, SEMA3C, SEMA4G, SEPHS1, SERPINA1, SERPINA3, SERPINE2, SERPINF1, SERPING1, SERPINI1, SET, SFR1, SFTPA1, SFTPA2, SFTPC, SFTPD, SFXN2, SFXN4, SGMS1, SGPL1, SHANK3, SHBG, SHISA2, SHROOM3, SHTN1, SIGMAR1, SIM1, SIM2, SIRT1, SLC11A2, SLC16A12, SLC16A9, SLC17A6, SLC17A7, SLC18A2, SLC18A3, SLC1A1, SLC1A2, SLC1A3, SLC1A4, SLC1A6, SLC1A7, SLC24A4, SLC25A16, SLC25A28, SLC27A2, SLC29A3, SLC2A1, SLC2A3, SLC39A12, SLC4A1AP, SLC5A7, SLC6A1, SLC6A11, SLC6A12, SLC6A13, SLC6A2, SLC6A3, SLC6A4, SLC6A9, SLC8A1, SLCO2A1, SLF2, SLIT1, SLK, SMAD3, SMAD4, SMC3, SMNDC1, SMPD1, SMUG1, SNAP25, SNAP91, SNCA, SNCAIP, SNCB, SNCG, SNRPA, SNX1, SNX3, SOAT1, SOAT2, SOD1, SOD2, SORBS1, SORCS1, SORCS3, SORL1, SORT1, SOX10, SP1, SP3, SPAG6, SPAG9, SPOCK2, SPPL2A, SPPL2B, SPTAN1, SQSTM1, SRC, SREK1IP1, SRR, SST, ST3GAL4, STAM, STAMBPL1, STAR, STAT1, STH, STK16, STK24, STMN1, STN1, STUB1, STX1A, SUFU, SULT4A1, SUPV3L1, SV2A, SVIL, SYK, SYN2, SYN3, SYNJ1, SYNPO2L, SYP, SYT1, SYT11, TAAR6, TAC1, TACC2, TACR1, TACR2, TAOK1, TAOK2, TAPBPL, TARDBP, TBATA, TBP, TBX1, TBX3, TCERG1L, TCF7L2, TCP1, TCTN3, TDO2, TDRD1, TECTB, TET1, TF, TFAM, TFCP2, TFRC, TGFB1, TGFB1I1, TGFB2, TGFBR2, TGM1, TGM2, TH, THBS4, THNSL1, THOP1, TIAL1, TKT, TLL2, TLR2, TLR3, TM2D1, TM9SF3, TMED9, TMEFF2, TMEM106B, TMEM147, TMEM254, TMEM26, TMPRSS15, TNF, TNFRSF11B, TNFRSF1A, TNFRSF1B, TNFRSF21, TNFSF14, TNKS2, TNNC1, TNNC2, TOMM40, TP53, TP73, TPH1, TPH2, TPI1, TPPP, TPPP3, TRAPPC10, TREM2, TRH, TRIM8, TRUB1, TSC1, TSC2, TSHZ1, TSHZ2, TSHZ3, TSNAX, TSPAN15, TSPO, TTF2, TTPA, TTR, TUBA1B, TUBA3D, TUBB, TUBB2A, TUBB3, TUBG1, TXN, TXNL1, TYR, TYSND1, UBA52, UBB, UBC, UBE2D1, UBE2L3, UBQLN1, UBXN4, UCHL1, UCP2, UGCG, UHMK1, UNC13A, UNC5B, UPF2, UPF3B, UQCR10, UQCR11, UQCRB, UQCRC1, UQCRC2, UQCRFS1, UQCRH, UQCRHL, UQCRQ, USP1, USP54, VCL, VCP, VDAC1, VDAC2, VEGFA, VLDLR, VPS26A, VPS26C, VPS35, VRK2, VSNL1, VSTM4, VTI1A, VTN, VWA2, WAPL, WASHC4, WBP1L, WDFY4, WDR11, WEE1, WNT1, WNT8B, XBP1, XDH, XIAP, XPNPEP1, XYLT2, YME1L1, YWHAH, YWHAQ, ZCCHC24, ZDHHC16, ZDHHC8, ZEB1, ZFAND4, ZFYVE27, ZMIZ1, ZMPSTE24, ZNF224, ZNF239, ZNF248, ZNF25, ZNF33B, ZNF365, ZNF438, ZNF485, ZNF488, ZSWIM8
